Gene lists read by software from the paper's tables and supplementary files (Rummagene). Names were converted to human gene symbols, whatever the organism studied; row order is not kept.

Genes (9): DZIP1, BHLHE41, TRAF5, CYP4A11, SET, MS4A1, KRT1, TCOF1, CRYAA
Column: dss011.nxml--Gene_name
Caption: regions; three indels were present within the CDS regions of the genes KRT1 (a **3**)  Jindo dog indels in intragenic regionsaCYP4A11MS4A1DZIP1KRT1BHLHE41CRYAATCOF1TRAF5SET

Paper: PMC3372376
